Paper: PMC11590933
Gene lists read by software from the paper's tables and supplementary files (Rummagene). Names were converted to human gene symbols, whatever the organism studied; row order is not kept.

Column: antioxidants-13-01332.nxml-Table_1-Target_Gene
Genes (5): CCL2, TNFRSF11B, TNFSF11, PTGS2, GAPDH
